Paper: PMC13805864
Gene lists read by software from the paper's tables and supplementary files (Rummagene). Names were converted to human gene symbols, whatever the organism studied; row order is not kept.

Column: pone.0362191.s006.xlsx-step3_AD_Renal_intersect-Unnamed_1
Genes (500): LHFPL2, PLAUR, IGSF6, C1orf162, PSMB9, FCGBP, FGD2, PSMB8, ARHGAP45, HAMP, CDK2, RTEL1, CFHR1, BNIP2, CYBA, TREM2, COL4A2, TBX15, B4GALT1, GPR183, LILRA2, SAT1, RGS18, CFH, NCF2, VIM, SWAP70, TM9SF1, CEBPB, FCGR3B, SOAT1, FNDC3B, ACSL5, S100A11, RAB42, APOL1, VSIG4, TGFBI, PYCARD, LYL1, RNASE2, CD93, PLTP, PLEK, CYTIP, EMP1, A4GALT, TYMP, HILPDA, SMCO4, SECTM1, COL4A1, HACD4, ITGA1, DOCK2, EMP3, CYBB, ITPR3, LCP1, LGALS9C, HLA-E, FN1, TLR1, TNFRSF6B, CSF3R, TLR2, FCGR1A, LAPTM4A, ALOX5AP, CD74, CHI3L1, WDFY4, LILRB3, ADAM12, CD84, PYGL, CASP1, C1S, PTPN7, CTSZ, FCGR2C, MPZL2, CD300A, CHEK2, GBP1, ANGPTL4, ARHGDIB, CD300C, EBI3, BCL3, C1QB, CD86, LIMK2, IL15RA, IL4R, C11orf96, DSE, IFI16, LY96, GBP2, MYD88, C4A, CMTM3, C1RL, BMP6, ITGB2, TNIP2, CHSY1, FPR2, ARHGAP29, SAMD4A, SERPINB1, IER3, TMEM176B, LIMS1, CFB, DAPP1, KYNU, RNASE4, BIN2, IL13RA1, STEAP3, TES, SH3TC1, CEBPD, NINJ1, VASN, PIK3CG, TMEM106A, ACKR1, APOBEC3C, CD37, MCEMP1, LRRC32, CLEC5A, TNFRSF11B, TSPO, LST1, ABCC4, NAMPT, MILR1, CYP1B1, FCGR3A, STX11, IQGAP2, HAPLN3, PILRA, SRPX2, PNP, GPR65, SRGN, RAB20, CYFIP1, KIAA0040, CD180, CXCR2, UNC93B1, HLA-DMB, MS4A6A, FYB1, CCL2, NNMT, SHC1, FGL2, ST6GAL2, PLP2, NLRC4, PERP, ANO2, CSF1R, C1QC, CLEC2B, TEAD4, SPPL2A, HAVCR2, PTPRC, VNN2, TASL, ARHGAP18, RAB27A, PSTPIP2, LYZ, MNDA, EHD4, SLC1A5, PTPN18, MTHFD2, EMILIN2, C1QA, OLAH, TYROBP, ALPK1, TRIM22, CD14, PPP1R18, MAP3K20, EFNA4, C1R, TOR4A, CLEC7A, FSTL1, HCLS1, THBS1, NFIL3, PTPN6, CASP4, ZC3HAV1, RUNX1, HLA-B, MMP14, SLFN11, DENND2D, IFITM2, SCIN, SQOR, KCNJ15, NOD2, ZIC1, LILRB2, IKBIP, VCL, PIK3AP1, TNFAIP3, TGFBR3, ANXA5, SLC16A3, PROK2, LAT2, MEDAG, LILRB4, HLA-DPA1, LAPTM5, CTSS, RNASET2, KLHL6, LAIR1, VWA5A, NID1, AOAH, HLA-DOA, C3AR1, SERP1, SLC15A3, ZFP36L1, HMOX1, COL8A1, CDH5, CST7, CD4, TNFRSF10B, CD48, IRF1, LYVE1, PLIN2, IKZF1, RGS19, LY86, RNASE6, HLA-C, S100A8, SLC2A9, PXN, SERPINA3, UCP2, DOK1, RHBDF2, WWTR1, TNFRSF1A, PLBD1, SLC17A9, MAOB, ANXA2, CPVL, KLF6, CD44, DOCK11, LILRA5, RAC2, MFNG, IL10RA, LOXL2, SERPING1, RREB1, JAG1, FCER1G, DSC2, NMI, SLC2A5, CFI, MT1A, SLC7A7, BACE2, SLC11A1, MGAM, RNASE3, TCIRG1, S100A10, SERPINA5, ISG20, ST6GAL1, MRC1, APBB1IP, PARVG, ADH1A, RIN3, ADORA3, GADD45B, CISH, SLC26A2, TGIF1, SULT1B1, IL18RAP, RGS1, TAP1, TNFRSF12A, CD302, SYK, TFPI, CTSC, VAMP8, IFITM1, PRAM1, SELL, ARHGAP15, TBXAS1, STAT3, TMC8, PDLIM1, F13A1, SBNO2, TMCO4, DRAM1, IL15, RBMS1, ADGRL4, PTP4A3, GPR4, AIF1, BST1, RP2, CP, GAPT, CD68, LYN, IRAK3, CLIC1, S100A9, CXCL16, SLAMF8, ADAMTS9, BTK, SLC16A4, MS4A4A, LILRB5, ALX3, DTNA, HLA-DMA, GABRE, HCK, MAP3K8, VASP, PPIC, CD53, LRP10, SAMSN1, TUBB6, SLA, B3GNT5, SELPLG, APOBR, STEAP4, NFE2, CYBC1, BATF, ADAP2, C3, TIPE2, B2M, FOLR2, TLR8, IL1R2, KCNE3, WAS, CDKN1A, CMTM6, ADM, SSR1, NPC2, FCGR2A, PECAM1, YBX3, TIMP1, ADH1B, WEE1, PLCG2, CYTL1, S100A12, DAB2, PIM1, RNF144B, TMEM119, PLCB2, GPRC5A, RASAL3, NCKAP1L, MSN, CFAP300, IL18, BCL2A1, LGALS9, LTBR, VNN1, NFKBIZ, CCR1, CD33, MS4A7, MVP, ANG, RAB32, HLA-DRA, MYO7A, MSR1, CD163, TNFAIP8, IL6, TNXB, TLR7, CARD16, FLVCR2, CSTA, IFITM3, EIF4EBP1, CMTM7, IL10, PLAC8, CAPG, SLC50A1, KCNQ1, ARPC1B, MAP3K6, CD58, PLSCR1, MYOF, RBM47, PLAAT4, THBD, IGFLR1, CARD6, C4B, MARCO, SP110, DEF6, TFEC, ITGAM, C7, ARHGAP30, CYTH4, PHETA2, HLA-DRB4, SIGLEC7, TMBIM1, EPHA2, GMFG, FPR1, NCF4, SH3BP2, FERMT3, NIBAN1, DUSP23, CRISPLD2, ELF4, STAB1, CCR5, GPSM3, C5AR1, F11R, ALOX5, TNFRSF1B, ABI3, IFI30, FBP1, CLEC1A, HK3, FCGR2B, PROS1, EHBP1L1, MYO1F, CNIH4, DCN, IL1R1, TM4SF1, ITGA5, GDF15, ZFP36, SERPINA1, ANXA1, CHI3L2, MCL1, AEBP1, MYC

Column: pone.0362191.s006.xlsx-step3_AD_Renal_intersect-Unnamed_3
Genes (64): MTHFD2, SERPINB1, DOK1, MYO1F, CFB, RBMS1, AIF1, MCL1, SHC1, SSR1, ADM, IL13RA1, GPRC5A, DRAM1, FSTL1, IL18, PPIC, SYK, NAMPT, LILRA2, ELF4, TGFBR3, CCR5, SERPINA5, SCIN, LIMK2, CAPG, ANXA2, IFI30, BNIP2, DCN, SLA, RTEL1, CHI3L1, LRP10, KIAA0040, NPC2, CFI, TNFAIP8, WWTR1, IQGAP2, ITGA5, GADD45B, FCGBP, ITGAM, UCP2, SLC26A2, LGALS9, ARHGAP29, F13A1, CCR1, C4A, TMEM176B, TUBB6, VSIG4, TLR2, TLR1, CISH, CTSS, BTK, SIGLEC7, PYGL, UNC93B1, PDLIM1

Column: pone.0362191.s006.xlsx-step3_AD_Renal_intersect-Unnamed_4
Genes (233): VAMP5, AMIGO2, HIGD1A, LMO4, PLD2, TACC2, ACADVL, SAP30L, ZFPM2, CSRNP2, LGALS3, PANX1, GPN2, PODXL, RTN1, MPC2, SMIM8, SERINC1, CD40, CLDN5, PAM, SRRD, PJA1, APOO, LRRC47, BEND5, ZNF804A, GRB14, RASAL1, CDK7, BAMBI, PCDHA1, ELOVL4, NACC2, TIMELESS, DLC1, CDC42EP4, ANKRD6, PPP2R2B, RPP40, HIVEP2, CERS6, UGGT2, TJP1, STON1, CA10, GATA2, TOX3, PPL, DLGAP2, PNMA2, CDC42EP3, CDIP1, NDUFS3, CPEB1, COPS8, ARHGEF3, UQCRFS1, MRPL20, PLCE1, NELL2, HSPA13, POLA1, PDE2A, LGALS8, UBQLN2, ARHGEF40, RASL11B, PAFAH1B1, CCDC121, PDHA1, BYSL, CTDSPL, NDN, INPPL1, BCAR3, RWDD2A, FSTL3, GMPR, PALLD, RNF11, NOTCH4, FBXL7, PTPRN2, OCA2, RASL12, CRHBP, SERPINF1, CSRP1, FRY, CLU, LRRK1, HHAT, NQO1, KANK1, GPI, CLCN2, R3HDM1, GULP1, MPP1, ZNF76, STX12, KANK3, TCEAL2, TMX4, PAK3, DDX24, WWC3, PNMA1, AXIN1, YPEL5, EHD3, EVA1B, GDPD2, FXYD3, FBXO16, DDAH2, FAM153A, TYRO3, ITPA, PTPN3, PLCB3, CTSH, LRRC2, CAMLG, SKP1, ITGB5, RAI14, CORO2A, RBFOX1, STAT5A, DLG3, IQCK, FAM20B, VASH1, BTBD3, ANXA6, SAV1, NAP1L3, DSTN, DPP6, ARF5, ST6GALNAC2, OPCML, TRAM2, DDX28, B3GALT2, TRAF3, RPS6, EFNB1, CD200, GRM8, MREG, BCAP29, LEF1, MT1M, ZNF692, TNFSF13, NEO1, CHN1, TUBB2A, PPIP5K1, SOBP, COG8, HPS5, BCL11A, SPATS2, MCM4, FAM13B, NDEL1, TOX4, STXBP1, CKMT1A, ANKZF1, F8, BTN2A1, CBLB, CDK5, SLC9A6, SH3BP5, PDLIM5, RPL26L1, OPN3, SPA17, ATP6V1H, CIDEC, CAND2, MECR, REEP1, CD2AP, TIMCC, TTC9, SLC6A12, SCAMP1, RNF6, CCDC69, POLR3C, EMCN, NUPR1, KLC1, PIEZO1, UTP3, TEAD1, C17orf75, ACTR3B, TSPYL5, SPARC, PRKAR2B, EPB41L5, DYNC1I1, REEP5, ATP1A1, AKT3, DYNC1LI1, GMPR2, FYN, PXDC1, COA7, RAMP1, NT5M, CCNB1, RASSF1, LDB2, OTUD3, ICA1, TNFSF12-TNFSF13, DDN, FNDC4, MAPKAPK2, ZDHHC3, NXN, ORC6, APPL2

Column: pone.0362191.s011.xlsx-Supplementary_Table_5-Unnamed_1
Genes (123): CTSH, BCL11A, NT5M, ORC6, PPIC, LILRA2, CTSS, RASSF1, TOX3, CDIP1, ACADVL, CLU, F13A1, DDAH2, TLR1, BTK, CKMT1A, SRRD, GPN2, RTN1, TNFAIP8, SLA, NDUFS3, POLA1, ATP6V1H, GMPR, INPPL1, BYSL, CFI, PLD2, MPC2, VASH1, PLCB3, FXYD3, ANKRD6, FCGBP, CFB, PPL, TIMCC, TTC9, TNFSF13, MECR, ITPA, MREG, IFI30, ARF5, GRB14, DLG3, ITGAM, GPI, RWDD2A, UNC93B1, ANXA6, BEND5, LGALS9, PYGL, RTEL1, CCR1, SYK, C17orf75, RPP40, SPA17, C4A, UCP2, GATA2, CAMLG, PTPN3, DRAM1, CDK5, SPATS2, HHAT, MYO1F, ICA1, LGALS3, IQCK, SIGLEC7, RASAL1, CLCN2, UQCRFS1, NEO1, SAP30L, NELL2, RPL26L1, APOO, LMO4, LRRK1, CDK7, CCNB1, DDX28, TIMELESS, OCA2, POLR3C, R3HDM1, MCM4, COG8, ZNF76, SCIN, IL18, ST6GALNAC2, RPS6, CCR5, TMEM176B, REEP1, ZNF692, LEF1, SERPINF1, ZDHHC3, MPP1, OTUD3, VSIG4, STAT5A, CD40, TLR2, ATP1A1, SERPINA5, FSTL3, PDHA1, SLC6A12, COA7, PAK3, CCDC69, GMPR2, CAPG
